Paper: PMC9745484 (part 7 of 24)
Source: Rummagene, which extracts columns of genes from supplementary tables. Genes are given as human symbols even where the study used another organism, and not in the table's order.

Column: JCSM-13-3106-s001.xlsx-Sheet1-name_3
Caption: and DLK1 and inhibitors of cell cycle (CDKN1C) implicating a satellite‐like cell population (Table **S2**)  Table S2. Enrichment of snSeq clusters  Click here for additional data file
Genes (2083): A2M, AADAT, AASS, ABCA3, ABCA6, ABCA7, ABCB7, ABCC5, ABCC9, ABCD1, ABHD2, ABI3BP, ABLIM1, ABLIM2, ABLIM3, ABTB2, ACADL, ACADSB, ACHE, ACO2, ACOT11, ACOT8, ACSF2, ACSL1, ACSL4, ACSS2, ACTA1, ACTA2, ACTC1, ACTG2, ACTN1, ACTN2, ACTN3, ACTN4, ACVR1C, ACYP2, ADAM12, ADAM19, ADAM33, ADAM7, ADAMTS1, ADAMTS12, ADAMTS19, ADAMTS2, ADAMTS3, ADAMTS7, ADAMTSL1, ADAMTSL5, ADARB1, ADCY2, ADCY8, ADCY9, ADD2, ADGRA3, ADGRD1, ADGRE5, ADGRF5, ADGRL2, ADGRL3, ADORA1, ADPRHL1, ADSS1, AEBP2, AFAP1, AFAP1L1, AFAP1L2, AGAP1, AGBL1, AGL, AGPAT5, AHDC1, AHNAK, AHNAK2, AIF1L, AIG1, AJUBA, AK1, AK2, AK5, AK9, AKAP1, AKAP13, AKAP6, AKAP9, AKIP1, AKNA, AKNAD1, AKR1C3, AKR1C8, ALAD, ALDOA, ALK, ALPK2, ALPK3, AMMECR1, AMPD1, AMY2B, ANAPC16, ANGPTL1, ANK1, ANK2, ANKH, ANKRD1, ANKRD10, ANKRD13A, ANKRD18A, ANKRD36C, ANKRD40, ANKRD44, ANKRD9, ANKS1A, ANO1, ANO2, ANO4, ANO5, ANTXR2, ANXA2, ANXA4, AOPEP, APCDD1, APLF, APOBEC2, ARFGEF1, ARG2, ARHGAP10, ARHGAP18, ARHGAP23, ARHGAP24, ARHGAP28, ARHGAP31, ARHGAP6, ARHGAP9, ARHGEF3, ARHGEF37, ARHGEF6, ARID5A, ARK2C, ARK2N, ARL4D, ARL5A, ARL6IP5, ARLN, ARMC3, ARPP21, ARRDC4, ARSG, ART3, ARX, ASAH1, ASAP1, ASB14, ASB15, ASB18, ASB4, ASB5, ASB8, ASCC2, ASIC2, ASRGL1, ASTN1, ASXL3, ATF5, ATG10, ATG14, ATG4A, ATL1, ATL2, ATP13A5, ATP1A1, ATP1A2, ATP1B3, ATP1B4, ATP2A1, ATP2A2, ATP2B1, ATP5F1B, ATP5F1D, ATP5MC3, ATP5MK, ATP5PF, ATP7B, ATP8A1, AXIN2, AZIN2, B3GALNT2, B3GALT2, BAAT, BACE2, BACH1, BACH2, BAG3, BASP1, BBC3, BCAM, BCAS1, BCHE, BCL11B, BCL2L1, BCL2L13, BCO2, BEGAIN, BEST3, BHLHE40, BHMT2, BICC1, BICDL1, BIN1, BKGD, BLCAP, BLTP3A, BNC2, BNIP3L, BOC, BOK, BOLA3, BRINP3, BRMS1L, BTBD6, BTG2, C10orf71, C10orf90, C12orf42, C12orf60, C14orf132, C14orf39, C15orf40, C19orf18, C19orf47, C1orf105, C1orf87, C22orf23, C2CD3, C3orf52, C3orf62, C4orf54, C6orf136, C7, C7orf33, C8orf34, C9orf153, CA3, CAB39, CACNA1A, CACNA1H, CACNA1S, CACNA2D1, CACNB1, CACNG1, CACNG4, CACNG6, CADM2, CADPS2, CALCRL, CAMK2A, CAMK2B, CAND2, CAP2, CAPN1, CAPN13, CAPN15, CAPN3, CAPZA2, CARNS1, CASKIN2, CASP6, CASQ2, CASS4, CASZ1, CATSPERT, CAV3, CAVIN4, CBFA2T3, CBLN2, CBR4, CCAR1, CCDC112, CCDC141, CCDC169, CCDC3, CCDC62, CCDC8, CCDC80, CCDC88C, CCDC9B, CCNG1, CCS, CD109, CD151, CD200, CD36, CD58, CD96, CD99, CDC14A, CDC16, CDC42EP3, CDC73, CDH1, CDH10, CDH13, CDH15, CDH2, CDH20, CDH23, CDH3, CDH7, CDK12, CDK18, CDK6, CDKN1A, CDON, CDV3, CEACAM19, CECR2, CELF2, CELSR1, CEMIP2, CENPK, CEP350, CFAP61, CFI, CFL2, CFLAR, CHAD, CHCHD10, CHCHD3, CHD7, CHML, CHRD, CHRNA1, CHRNB1, CHRND, CHRNG, CIAO2B, CIAPIN1, CIPC, CISD1, CKM, CKMT2, CLASP1, CLCN1, CLDN11, CLDN12, CLDN14, CLEC16A, CLSTN2, CLTCL1, CLUH, CMYA5, CNBD2, CNOT6L, CNTN5, CNTNAP2, CNTNAP4, CNTNAP5, COA4, COBL, COBLL1, COL12A1, COL13A1, COL15A1, COL16A1, COL19A1, COL1A1, COL1A2, COL21A1, COL22A1, COL23A1, COL24A1, COL26A1, COL27A1, COL28A1, COL2A1, COL3A1, COL4A3, COL4A4, COL4A5, COL5A1, COL5A2, COL6A2, COL6A3, COL7A1, COL8A1, COL9A3, COLEC12, COLGALT1, COLQ, COMMD7, COQ10A, COQ8A, COQ9, CORO1C, CORO6, COX10, COX17, COX5A, COX6A2, COX7B, CP, CPEB3, CPEB4, CPED1, CPNE8, CPQ, CRACD, CRADD, CREB3L1, CRIP2, CRK, CRPPA, CRYAB, CRYBG1, CS, CSDC2, CSDE1, CSF2RA, CSGALNACT1, CSNK1D, CSRP3, CTDSPL, CTIF, CTNNA2, CTNNA3, CTNND2, CTSC, CUTC, CUX1, CXADR, CXCL13, CXXC5, CYB5R1, CYB5R2, CYBRD1, CYCS, CYFIP2, CYLD, CYP2J2, CYP3A7, CYREN, CYSLTR1, DAB1, DAG1, DAPK1, DAPK2, DCAF6, DCC, DCHS2, DCLK2, DCN, DCX, DDB1, DDI2, DDIT4L, DDR2, DDX39B, DDX60L, DEMA1, DENND2A, DENND2B, DENND2C, DENND5B, DEPTOR, DES, DGCR6, DGKZ, DHRS3, DHRS7C, DIAPH2, DIMT1, DIPK1A, DLC1, DLG2, DLG4, DLGAP4, DLK1, DMAC1, DMC1, DMD, DMGDH, DMPK, DNAH11, DNAJA4, DNAJB2, DNAJB4, DNAJB6, DOCK11, DOCK2, DOCK3, DOCK9, DOK7, DPF3, DPP10, DPYD, DPYSL5, DSCAM, DST, DTNA, DTWD2, DUSP10, DYNLT3, DYRK1A, DYRK2, DYSF, E2F6, E2F8, EBF2, EBF3, EDA, EDA2R, EDIL3, EDNRA, EEA1, EEF1A2, EEPD1, EFHD1, EFR3A, EGF, EGLN3, EGR1, EGR2, EGR3, EHBP1L1, EHD1, EHD2, EHD4, EIF1AY, EIF3K, EIF4E2, ELAVL3, ELF1, ELFN1, ELL, ELMO1, EMC10, EML6, EMP1, EMP2, ENAH, ENC1, ENDOD1, ENGASE, ENO3, ENO4, ENOX1, ENOX2, ENPP1, ENPP4, ENTREP1, EPB41L2, EPB41L3, EPB41L4B, EPB41L5, EPCIP, EPHA7, EPHB1, EPHB2, EPM2A, EPRS1, EPYC, ERBB2, ERBB3, ERBB4, ERC2, ERF, ERG, ERGIC2, ERN1, ESR1, ESRP1, ESRRA, ESRRB, ESRRG, ESYT1, ETFDH, ETS1, ETV5, EVC2, EXD3, EXOC6, EXOG, EXPH5, EXTL1, EYA1, EYA4, FABP3, FADS3, FAM114A1, FAM13A, FAM151A, FAM168B, FAM171A1, FAM171A2, FAM171B, FAM177B, FAM184A, FAM186A, FAM194C, FAM20A, FAM78A, FANCE, FAP, FASTKD1, FAT2, FAT3, FAT4, FBLN1, FBLN5, FBN1, FBXL17, FBXL22, FBXL7, FBXO10, FBXO30, FBXO32, FBXO34, FBXO40, FBXW11, FBXW7, FER1L6, FGD4, FGF10, FGF11, FGF12, FGF13, FGF14, FGF6, FGF7, FGF9, FGFRL1, FHIP1A, FHIT, FHL1, FHOD1, FHOD3, FILIP1, FITM1, FKBP10, FKBP3, FKBP5, FLNC, FLRT1, FLRT2, FLVCR2, FMN2, FMO1, FNDC1, FNDC3B, FNDC5, FOS, FOSL2, FOXN2, FOXO1, FRAS1, FREM1, FREM2, FRMD5, FRMD6, FRMPD1, FRMPD4, FRY, FSD1L, FSD2, FSHR, FST, FTCDNL1, FUCA1, FUT9, FXR1, FXYD1, FYN, FZD4, GAB2, GABBR2, GABRB3, GABRE, GABRR2, GADD45A, GADD45G, GADL1, GAK, GALE, GALNT13, GALNT17, GALR1, GAMT, GAP43, GAPDH, GARIN1A, GAS1, GAS7, GATA6, GATM, GBA2, GBE1, GBP1, GCH1, GCNA, GCNT1, GDNF, GDPD5, GFRA1, GHR, GIN1, GIPC2, GIT2, GJA1, GLE1, GLI3, GLIPR2, GMPR, GNAL, GNAS, GNAT3, GOLGA8A, GOLGA8B, GOT1, GPA33, GPAT3, GPC1, GPC2, GPC4, GPC5, GPD1L, GPI, GPM6A, GPNMB, GPR137C, GPR153, GPR37, GPRC5B, GPRC5C, GPX7, GRAMD1B, GRAMD2B, GRAMD4, GRB10, GREB1L, GREP1, GRIA1, GRIA2, GRID1, GRIK2, GRIN2A, GRIN2B, GRIP2, GRK4, GRM5, GRM8, GRPEL2, GRSF1, GSE1, GSG1L, GSTK1, GSTM2, GTF2IRD1, GUCY1A1, GUCY1A2, GULP1, GYG1, GYS1, H2AC6, H4C8, HACD1, HACD2, HAPLN1, HAPLN3, HAS2, HAVCR2, HDAC9, HDDC2, HECTD1, HECTD4, HECW1, HECW2, HELZ, HEPH, HES6, HHATL, HHIP, HIF1A, HIF3A, HILPDA, HIPK2, HIPK3, HIPK4, HIVEP2, HJV, HMBOX1, HMCN1, HMGN1, HMGN3, HMX1, HOMER1, HOMER3, HOOK1, HOXC4, HOXC6, HOXC8, HPSE2, HR, HRAS, HRC, HS6ST2, HS6ST3, HSD17B11, HSDL2, HSF1, HSPB1, HSPB2, HSPB3, HSPB7, HSPB8, HSPG2, HUNK, IDH2, IER2, IFFO1, IFI16, IFI44, IFI44L, IFI6, IFITM10, IFRD1, IGDCC4, IGF1, IGF1R, IGF2R, IGFBP3, IGFBP4, IGFL4, IGFN1, IGSF1, IGSF11, IGSF3, IL12RB2, IL17B, IL17RD, IL18, IL1R1, IL1RAP, IL1RAPL1, IL20RA, IL32, IL3RA, IL6R, IL7, INF2, INPP4B, INPP5F, INPPL1, IP6K3, IQANK1, IQCK, IREB2, ISYNA1, ITFG1, ITGA11, ITGA3, ITGA4, ITGA6, ITGA7, ITGAE, ITGB1BP2, ITGB3, ITGB5, ITGB6, ITIH4, ITIH5, ITPR1, ITPR2, ITPRID2, ITPRIP, JAG2, JAKMIP2, JAM2, JAM3, JPH1, JPH2, JPT1, JSRP1, JUNB, KALRN, KANK1, KANK4, KATNBL1, KBTBD12, KCNB1, KCNB2, KCNC4, KCND3, KCNH1, KCNH2, KCNH8, KCNIP4, KCNJ12, KCNJ2, KCNJ6, KCNN2, KCNN3, KCNQ3, KCNQ4, KCNS3, KDM1B, KDM4C, KIAA0408, KIAA1549, KIAA1671, KIAA1755, KIAA1958, KIF13A, KIF13B, KIF16B, KIF1B, KIF1C, KIF24, KIF27, KIF2A, KIF5C, KIFC3, KIRREL3, KIT, KLF5, KLF7, KLF9, KLHDC3, KLHDC8A, KLHL10, KLHL24, KLHL30, KLHL31, KLHL40, KLHL41, KLRG1, KNOP1, KRABD2, KRABD5, KREMEN2, KSR1, KTN1, KY, LAMA2, LAMA4, LAMA5, LANCL1, LARGE1, LARS2, LAYN, LBH, LCAT, LCMT1, LCNL1, LDB2, LDB3, LDLRAD3, LFNG, LGI1, LGR5, LHCGR, LHFPL3, LHFPL6, LIG4, LIMA1, LIMCH1, LIMK2, LIMS2, LINC02798, LINGO2, LIPC, LIPH, LITAF, LMBR1, LMO7, LMOD2, LMOD3, LONRF2, LPAR1, LPAR4, LRCH1, LRFN4, LRGUK, LRIG1, LRIG2, LRIG3, LRP2BP, LRP4, LRRC1, LRRC2, LRRC38, LRRC39, LRRC3B, LRRC66, LRRC7, LRRD1, LRRFIP1, LRRFIP2, LRRN1, LRRTM3, LRTM1, LSMEM1, LTBP1, LTBP2, LTK, LUM, LUZP1, LZTS1, LZTS2, MACF1, MACROD1, MACROD2, MAGI1, MAMDC2, MAML3, MAMLD1, MAMSTR, MAN1A2, MAP1A, MAP1B, MAP3K5, MAP3K7CL, MAP3K8, MAP4, MAP4K1, MAP4K3, MAP4K4, MAP6D1, MAP7D1, MAPK4, MAPRE3, MAST2, MAST4, MAT2A, MATR3, MB, MB21D2, MBP, MCAM, MCOLN3, MCRIP2, MCRS1, MCU, MCUB, MDFIC, MDH1, MDM2, MED12L, MED15, MEF2C, MEF2D, MEIS3, MET, MFAP5, MFGE8, MFHAS1, MFSD2A, MGLL, MGMT, MGP, MGST2, MICAL3, MICU1, MID1, MINAR1, MITF, MKKS, MLIP, MLXIPL, MME, MMP16, MMP25, MN1, MOSPD1, MPC1, MPP7, MPRIP, MPV17, MRAP2, MRAS, MRC2, MRLN, MROH7, MRPL10, MRPL15, MRPL23, MRPL35, MRPL41, MRPL50, MRPS25, MRPS5, MRPS6, MRRF, MSANTD3, MSANTD4, MSH4, MSI2, MSMO1, MSRB3, MSS51, MTBP, MTCL1, MTERF2, MTFMT, MTFR1L, MTHFR, MTLN, MTMR1, MTSS1, MTSS2, MTTP, MTURN, MUSK, MUSTN1, MXRA7, MXRA8, MYBPC1, MYBPC2, MYBPH, MYEF2, MYF6, MYH14, MYH15, MYH3, MYH7, MYH7B, MYH8, MYL1, MYL11, MYL12A, MYL4, MYL5, MYL6B, MYL9, MYLIP, MYLK3, MYLK4, MYMK, MYO10, MYO16, MYO18A, MYO18B, MYO1C, MYO9A, MYOD1, MYOF, MYOG, MYOM1, MYOM2, MYOM3, MYOT, MYOZ1, MYOZ2, MYPN, MYSM1, MYT1L, N4BP2L2, N4BP3, NAA11, NAA25, NACA, NACC2, NAV2, NBEA, NBPF20, NCALD, NCAM1, NCAPD3, NCBP2AS2, NCKAP5L, NCOA1, NDRG1, NDRG2, NDUFA8, NDUFAF5, NDUFB5, NDUFV3, NEB, NECAB3, NECTIN1, NECTIN3, NEFM, NEK10, NELL2, NES, NETO2, NEURL1, NEURL2, NEXN, NFAM1, NFASC, NFATC3, NFATC4, NFE2L1, NFIA, NFIB, NFIX, NFKB1, NFKBIA, NHSL2, NHSL3, NIBAN1, NID1, NID2, NIN, NIPAL2, NIPSNAP3A, NKAIN2, NKAIN3, NKAIN4, NMNAT1, NMRK2, NNAT, NNT, NOC3L, NOL3, NOMO1, NOMO3, NOTCH2, NOTUM, NOX4, NOXA1, NPAS1, NPAS2, NPDC1, NPEPL1, NPEPPS, NPLOC4, NPNT, NR2E3, NR2F1, NR3C1, NR3C2, NR4A1, NR4A3, NRAP, NRDC, NRG3, NRIP1, NRK, NRP1, NSF, NT5DC1, NTMT2, NTN1, NTN4, NTRK3, NUDT13, NUP42, NUP62, NXN, OARD1, OBSCN, OBSL1, OCIAD1, OGT, OIT3, OLA1, OLFM2, OLFML2B, OLFML3, OMA1, ONECUT2, OPA1, OPN3, OSBP2, OSBPL2, OSBPL3, OSBPL7, OTUD4, OVCH1, OVCH2, OXR1, OXTR, P2RX1, P2RX5, P2RX6, P2RY12, P2RY14, P4HA3, PAAF1, PABIR2, PABPC4, PABPN1, PACSIN1, PACSIN3, PADI2, PAFAH2, PAK3, PAK5, PALLD, PALM2AKAP2, PALMD, PAMR1, PAN2, PANK1, PAPSS2, PARD3, PARD3B, PARP14, PARP9, PARVA, PAX7, PBX1, PBX3, PBXIP1, PCDH11X, PCDH11Y, PCDH15, PCDH17, PCDH9, PCDHGA10, PCDHGB6, PCGF5, PCNT, PCSK2, PCSK6, PDE1A, PDE4C, PDE4DIP, PDE7B, PDE9A, PDGFA, PDGFRA, PDGFRB, PDLIM3, PDLIM5, PDLIM7, PDZRN3, PEBP4, PEG3, PERP, PFKFB1, PFKM, PFKP, PFN2, PGBD5, PGCKA1, PGF, PGM5, PGP, PHACTR1, PHC2, PHF7, PHLDA3, PHLDB2, PI15, PIAS2, PIEZO1, PIEZO2, PIK3C2B, PIP5K1A, PITX2, PKHD1, PKIA, PKM, PKP4, PLA2G12B, PLA2G4A, PLA2G4C, PLA2R1, PLAAT1, PLAC1, PLAT, PLAU, PLCD3, PLCD4, PLCE1, PLCL1, PLCL2, PLD1, PLEC, PLEKHA1, PLEKHA2, PLEKHA6, PLEKHA8, PLEKHG2, PLEKHG3, PLEKHG7, PLEKHH1, PLGLB1, PLGRKT, PLPP7, PLPPR1, PLSCR4, PLXDC1, PLXDC2, PLXNB2, PLXNC1, PM20D2, PMAIP1, PNISR, PNKD, PNMA8A, PNN, PNPLA3, POLR2J3, POPDC1, POPDC2, POPDC3, POSTN, POU2AF3, PPARD, PPARG, PPARGC1A, PPARGC1B, PPFIA4, PPFIBP2, PPM1A, PPM1E, PPM1H, PPM1L, PPME1, PPP1CA, PPP1R12B, PPP1R14B, PPP1R14C, PPP1R3A, PPP1R3C, PPP1R3E, PPP1R9A, PPP2R3A, PPP2R3B, PPP3CB, PRADC1, PRAG1, PRDX6, PREX2, PRICKLE2, PRKAA2, PRKACA, PRKAG2, PRKAG3, PRKAR1A, PRKCB, PRKCH, PRKCQ, PRKG1, PRKN, PRNP, PROX1, PRR16, PRRG1, PRRT4, PRRX1, PRUNE2, PSEN2, PSMD5, PTCHD4, PTDSS2, PTGDS, PTGES3L, PTGFR, PTP4A3, PTPN2, PTPN21, PTPRC, PTPRD, PTPRG, PTPRK, PTPRN2, PTPRO, PTPRQ, PTPRT, PTX3, PUDP, PURB, PXDNL, PXN, PYGM, PZP, QKI, QRSL1, QTMAN, RAB11FIP3, RAB2A, RAB3C, RAB40B, RABGGTB, RAD17, RAD23B, RAD51B, RAET1E, RALGPS1, RALGPS2, RALYL, RAMP1, RANBP10, RAP1GDS1, RAP2C, RAPGEF1, RAPSN, RARB, RASAL2, RASGRF2, RASGRP2, RASSF3, RASSF4, RBFOX1, RBFOX3, RBM20, RBM24, RBM38, RBMS3, RBPJ, RCL1, RCSD1, RDH13, RDH5, REEP1, RELL1, RELN, REPIN1, RERG, RFLNB, RFTN1, RFX4, RGS13, RGS7, RHBDF1, RHBDL1, RHBDL3, RHOBTB2, RHOJ, RHOU, RIF1, RILPL1, RIN2, RIN3, RIOK3, RIPOR2, RNF114, RNF122, RNF125, RNF144B, RNF217, RNF6, RNPC3, ROCK1, ROR1, RORA, RPH3AL, RPS27L, RPS6KA3, RPS6KA5, RPS6KB1, RPS6KL1, RRAD, RRAGD, RRAS2, RRBP1, RREB1, RTL1, RTL8A, RTL8C, RTN1, RTN2, RTN4, RTN4IP1, RUNX1, RUSC2, RWDD3, RXRG, RYR1, RYR2, RYR3, SAE1, SAMD12, SAMD4A, SAMD8, SATB1, SAXO1, SBDS, SBK1, SCAF11, SCN3A, SCN3B, SCN4A, SCN5A, SCN7A, SCT, SDHA, SDK1, SDK2, SEC14L1, SEC24D, SEL1L3, SELENOW, SEMA3E, SEMA6C, SEMA6D, SEPTIN11, SEPTIN4, SERINC2, SERPINB12, SESN1, SETD3, SETD7, SEZ6L, SFMBT2, SFRP2, SFRP4, SFTPD, SGCA, SGCB, SGCD, SGCG, SGIP1, SGMS1, SGSM2, SH2B2, SH3BGR, SH3PXD2A, SH3PXD2B, SH3RF2, SHANK1, SHC3, SHD, SHISA2, SHISAL1, SHLD1, SHROOM3, SHTN1, SIK3, SIKE1, SIM1, SINHCAF, SIPA1L2, SIRPA, SIVA1, SLAIN1, SLC15A2, SLC15A4, SLC16A10, SLC16A6, SLC17A5, SLC1A2, SLC1A3, SLC20A1, SLC20A2, SLC22A1, SLC22A23, SLC24A2, SLC24A3, SLC24A5, SLC25A16, SLC25A18, SLC25A29, SLC25A4, SLC28A2, SLC29A2, SLC2A3, SLC2A4, SLC2A5, SLC30A10, SLC35F1, SLC35F3, SLC35F4, SLC35G1, SLC36A1, SLC3A1, SLC44A2, SLC44A3, SLC45A2, SLC4A3, SLC4A4, SLC5A1, SLC5A3, SLC5A4, SLC66A2, SLC6A13, SLC6A16, SLC6A6, SLC6A8, SLC7A2, SLC7A5, SLC7A8, SLC8A1, SLC8A3, SLC9A2, SLC9A7, SLC9A9, SLC9C1, SLCO3A1, SLCO5A1, SLFN11, SLIT1, SLIT2, SLN, SMAD1, SMAD3, SMAD9, SMARCD3, SMC6, SMG5, SMPDL3A, SMPX, SMTN, SMTNL2, SMYD1, SNAP23, SNAP91, SNCAIP, SNRNP35, SNRNP70, SNTA1, SNTB1, SNURF, SNX18, SNX21, SNX25, SNX7, SOHLH2, SORBS1, SORBS2, SORCS1, SORCS2, SORT1, SOX11, SOX6, SOX7, SP100, SP140L, SPAG6, SPARC, SPATA12, SPDYE2, SPEG, SPON1, SPON2, SPTAN1, SPTB, SPTBN1, SPTBN4, SPTBN5, SRGAP1, SRGAP2, SRGAP2B, SRGAP2C, SRL, SRPK3, SSPN, SSUH2, ST6GAL1, ST6GALNAC2, ST6GALNAC3, ST7, ST8SIA2, ST8SIA4, ST8SIA5, STAC, STAC3, STAMBPL1, STARD13, STARD7, STIM1, STIM2, STK10, STK25, STK3, STMN2, STN1, STON2, STOX2, STRIP2, STRN3, STS, STUM, STX16, STXBP3, STXBP5L, STXBP6, SUCLA2, SUCLG1, SUMF1, SUPT20H, SUPT7L, SVIL, SWI5, SYN2, SYNE3, SYNGR2, SYNJ2, SYNPO, SYNPO2, SYNPO2L, SYPL2, SYT11, SYT14, SYT2, SYT6, SYT9, SYTL2, SYTL3, TAC1, TACC2, TAF12, TAMALIN, TANC1, TANC2, TANGO6, TBC1D1, TBC1D12, TBC1D2, TBC1D4, TBC1D5, TBC1D9, TBL1XR1, TBX1, TBX15, TBX18, TBX3, TCAP, TCEA3, TCEAL1, TCERG1, TCF7L1, TCF7L2, TEAD1, TEAD4, TECRL, TENM1, TENM3, TENT5A, TET3, TEX14, TEX2, TFB1M, TFCP2, TFPI, TGFBR2, TGFBR3, THBS2, THBS4, THRB, TIGD4, TIMM21, TIMM8B, TIMMDC1, TLCD4, TLL1, TLN2, TMC6, TMCC1, TMCC3, TMEFF1, TMEFF2, TMEM108, TMEM117, TMEM120B, TMEM131, TMEM131L, TMEM132A, TMEM132B, TMEM132C, TMEM140, TMEM161A, TMEM164, TMEM168, TMEM176B, TMEM178A, TMEM182, TMEM205, TMEM233, TMEM255A, TMEM26, TMEM38A, TMEM38B, TMEM65, TMEM94, TMOD1, TMT1A, TMT1B, TMTC1, TMTC2, TNC, TNFAIP2, TNFRSF12A, TNFRSF21, TNFSF4, TNIK, TNK2, TNKS2, TNNC1, TNNC2, TNNI1, TNNI2, TNNI3K, TNNT1, TNNT2, TNNT3, TNPO1, TOB1, TOM1L2, TOP6BL, TOR1AIP2, TOX3, TP53BP2, TP53INP2, TP53TG5, TP63, TPCN1, TPD52, TPD52L1, TPM1, TPM2, TPM3, TPMT, TRABD2B, TRAF6, TRAK1, TRAPPC10, TRDN, TRIM16, TRIM36, TRIM38, TRIM44, TRIM45, TRIM54, TRIM55, TRIM62, TRIM63, TRIM69, TRIM7, TRIM72, TRMT13, TRPA1, TRPC4, TRPM4, TSHZ2, TSHZ3, TSPAN12, TSPAN3, TSPAN33, TSPAN5, TSPAN7, TSPAN8, TSPAN9, TTC9, TTN, TTYH2, TUBA1A, TUBA4A, TUBB3, TUBB6, TUT4, TVP23A, TXLNB, TXNIP, TXNL1, UACA, UBAC1, UBAC2, UBE2D2, UBE2E2, UBE2G1, UBE2G2, UBE2H, UBE3A, UBR3, UCK2, UCP2, UGP2, UNC13A, UNC13B, UNC13C, UNC45B, UNC79, UPF3A, UPK3BL1, UQCR11, UQCRC2, USF3, USP13, USP2, USP20, USP25, USP28, USP4, USP53, USP6, UST, UTP11, UTY, VAMP8, VASH2, VASP, VAV3, VAX2, VCAN, VCF1, VDAC2, VDAC3, VEGFC, VGLL2, VMA21, VPS52, VSIG10L2, VSIR, VSTM4, VWA5A, VWCE, WDR44, WIPF3, WIPI1, WNT5A, WSCD1, WWTR1, XIRP1, XIRP2, XKR4, XPO4, XRCC3, XRCC4, YAP1, YBX3, YIPF7, YPEL1, YTHDF3, ZBED3, ZBED5, ZBTB18, ZBTB43, ZC2HC1C, ZCCHC24, ZCCHC4, ZDHHC11, ZDHHC11B, ZDHHC2, ZEB1, ZEB2, ZFHX3, ZFHX4, ZFP36L1, ZFP62, ZFPM2, ZFTRAF1, ZIC1, ZMAT3, ZMAT4, ZNF106, ZNF107, ZNF124, ZNF146, ZNF195, ZNF232, ZNF253, ZNF260, ZNF274, ZNF280B, ZNF280C, ZNF283, ZNF331, ZNF382, ZNF383, ZNF385B, ZNF385C, ZNF397, ZNF41, ZNF431, ZNF436, ZNF44, ZNF470, ZNF480, ZNF528, ZNF536, ZNF555, ZNF556, ZNF565, ZNF568, ZNF573, ZNF586, ZNF609, ZNF655, ZNF692, ZNF736, ZNF749, ZNF804A, ZNF808, ZNF852, ZNF91, ZNRF1, ZNRF2, ZNRF3, ZSCAN30, ZSWIM6
